Paper: PMC12365262
Source: Rummagene, which extracts columns of genes from supplementary tables. Genes are given as human symbols even where the study used another organism, and not in the table's order.

Column: 41598_2025_Article_13667.nxml-Table_1-Gene
Genes (19): KRAS, KEAP1, ALK, MET, EGFR, RET, KIT, ROS1, TP53, NRAS, RAF1, PIK3CA, ARAF, MAP2K1, BRAF, PTEN, STK11, ERBB2, CDKN2A

Column: 41598_2025_13667_MOESM2_ESM.xlsx-Supplementary_Table_1-Supplementary_Table_1_full_ctDNA-NGS_probe_panel
Genes (45): HRAS, TGFBR2, IDH1, RAF1, NTRK3, GNA11, PTEN, TP53, PIK3CA, RET, BRAF, MYC, ERBB2, GNAS, ALK, KEAP1, FGFR1, ROS1, EGFR, KRAS, RHOA, NOTCH2, NOTCH1, CDH1, MET, TERT, KIT, APC, MAP2K1, STK11, PDGFRA, GNAQ, FGFR2, CDKN2A, NTRK1, ARAF, FGFR3, NRAS, RNF43, AKT1, IDH2, FBXW7, ARID1A, CTNNB1, SMAD4

Column: 41598_2025_13667_MOESM2_ESM.xlsx-Supplementary_Table_2-Unnamed_7
Genes (12): KEAP1, CDKN2A, STK11, MAP2K1, KRAS, BRAF, MET, PTEN, EGFR, PIK3CA, TP53, NRAS

Column: 41598_2025_13667_MOESM2_ESM.xlsx-Supplementary_Table_3-Unnamed_16
Genes (50): MAP2K2, ESR1, APC, STK11, ERBB4, MAP3K1, PTPN11, RB1, MYD88, ERBB2, CTNNB1, GNAQ, SMO, HRAS, FGFR1, ATM, KDR, IDH2, NRAS, PTEN, TERT, PIK3CA, CIC, SMAD4, MET, MAP2K1, KIT, POLE, H3-3B, ALK, TP53, PDGFRA, MDM2, EGFR, JAK2, RAF1, ROS1, ARAF, FGFR2, NOTCH1, BRAF, HNF1A, ERBB3, FBXW7, KRAS, GNAS, FGFR3, IDH1, CDKN2A, DDR2

Column: 41598_2025_13667_MOESM2_ESM.xlsx-Supplementary_Table_3-Unnamed_23
Genes (54): RB1, EGFR, ATM, CDH1, PDGFRA, STK11, IDH1, NOTCH1, FLT3, ERBB2, CTNNB1, SMO, FBXW7, FGFR2, VHL, MET, GNAS, TP53, H3-3A, PIK3CA, KRAS, PPP2R1A, JAK3, KDR, ALK, POLE, APC, TERT, EZH2, KIT, DDR2, ROS1, PTEN, MAP2K1, SMAD4, CD79B, ABL1, GNAQ, JAK2, CDKN2A, MPL, RAF1, HNF1A, FGFR3, BRAF, MAP2K4, ARAF, FOXL2, GNA11, NRAS, FGFR1, IDH2, ERBB4, AKT1

Column: 41598_2025_13667_MOESM2_ESM.xlsx-Supplementary_Table_3-Unnamed_30
Genes (44): FBXW7, FGFR3, IDH2, RET, APC, MET, MYC, SMO, JAK2, PDGFRA, KEAP1, MAP3K1, RNF43, HNF1A, PPP2R1A, TERT, FGFR2, CD79A, IDH1, ALK, FOXL2, TP53, ARAF, EGFR, PIK3CA, NOTCH1, PTEN, CDKN2A, ABL1, AKT1, KDR, ERBB2, ATM, RB1, VHL, ERBB4, FGFR1, STK11, CTNNB1, MAP2K1, KIT, DDR2, SMAD4, GNAS

Column: 41598_2025_13667_MOESM2_ESM.xlsx-Supplementary_Table_3-Unnamed_37
Genes (32): MYC, MAP2K1, CTNNB1, FGFR2, BRAF, SMAD4, RNF43, CALR, KIT, ATM, TP53, ALK, APC, IDH1, TERT, STK11, POLE, MAP3K1, KDR, IDH2, PTEN, RET, POLD1, GNAS, FBXW7, ARAF, DDR2, CDKN2A, SMARCB1, EGFR, MYD88, PIK3CA

Column: 41598_2025_13667_MOESM2_ESM.xlsx-Supplementary_Table_3-Unnamed_44
Genes (12): CDKN2A, APC, SMAD4, EGFR, TP53, ALK, ERBB2, KRAS, KIT, PDGFRA, STK11, BRAF
